Paper: PMC11301246
Source: Rummagene, which extracts columns of genes from supplementary tables. Genes are given as human symbols even where the study used another organism, and not in the table's order.

Column: mmc1.xlsx-Table_S2-Table_S2_118_DEGs_between_control_normal_and_AMI_samples
Genes (111): ACSL1, ADM, ALDH2, ANXA3, AQP9, BCL2A1, BCL6, BST1, C5AR1, CCL20, CCL4, CCR5, CD14, CD163, CD83, CDA, CDKN1A, CLEC4D, CLEC4E, CLEC7A, CMTM2, CPVL, CRTAM, CSF3R, CSTA, CXCL1, CXCL16, CXCL2, DDIT3, DDX3Y, DYSF, EIF1AY, EOMES, FCER1G, FCGR2A, FCN1, FOLR3, FOS, FOSB, FPR1, FPR2, GAB2, GABARAPL1, GADD45A, GIMAP6, GIMAP7, GLT1D1, GZMA, HCAR3, IER3, IL13RA1, IL1B, IL1R2, IRAK3, ITLN1, JUN, KCNJ2, KDM5D, LGALS2, LILRB2, LRG1, LYZ, MAFB, MAP3K8, MCEMP1, MGAM, MME, MMP9, MPP1, NAMPT, NFIL3, NFKBIA, NLRP3, NOG, NR4A2, NR4A3, P2RY13, PELI1, PHACTR1, PILRA, PLAUR, PLBD1, PMAIP1, PPP1R15A, PTX3, PYGL, QPCT, RBP7, RNASE2, RPS4Y1, S100A12, S100A9, S100P, SAMSN1, SERPINA1, SLC11A1, SLC7A7, SLPI, SULF2, THBD, TLR2, TMEM176A, TNFAIP6, TP53INP2, TREM1, TUBB2A, USP9Y, VCAN, VNN1, VNN2, ZFP36

Column: mmc1.xlsx-Table_S4-Table_S4_3578_candidate_genes_from_green_module
Genes (489): ABCA1, ABHD2, ABHD5, ACP3, ACSL1, ACTN1, ADAM9, ADAMTSL4, ADAP2, ADGRE2, ADGRE3, ADGRG3, ADM, AIF1, ALDH1A1, ALDH2, ALOX5, ALPL, AMPD2, ANKRD22, ANPEP, ANXA3, AOAH, AP5B1, APLP2, AQP9, ARAP1, ARG1, ARHGAP24, ARHGEF40, ARL5B, ARRDC4, ASGR1, ASGR2, ASPH, ATF3, ATP11A, ATP8B4, B3GNT5, BACH1, BASP1, BCL10, BCL2A1, BCL6, BEST1, BLTP3B, BMP2K, BST1, BTBD19, C5AR1, C9orf72, CACNA2D3, CAMKK2, CAMP, CARD16, CASP5, CATSPER1, CCL20, CCL4, CCNJL, CCPG1, CCR1, CCRL2, CD14, CD163, CD1D, CD300LB, CD300LF, CD33, CD36, CD83, CD86, CD93, CDA, CDKN1A, CDKN2D, CEACAM3, CEBPA, CEBPD, CFD, CFP, CHI3L1, CHST15, CKAP4, CLEC12A, CLEC4A, CLEC4D, CLEC4E, CLEC7A, CLMN, CMTM2, COXFA4L3, CPD, CPEB2, CPEB4, CPPED1, CPQ, CPVL, CREB5, CRISPLD2, CSF1R, CSF2RA, CSF2RB, CSF3R, CSRNP1, CST3, CSTA, CTNNA1, CTSD, CTSZ, CXCL1, CXCL16, CXCL2, CXCL3, CXCL8, CXCR1, CXCR2, CYBB, CYBRD1, CYP1B1, CYP27A1, CYP4F2, CYP4F3, CYRIA, CYSTM1, DAPK1, DDIT3, DENND3, DGAT2, DMXL2, DOCK4, DOCK5, DOK3, DRAM1, DSC2, DUSP1, DUSP3, DUSP6, DYSF, ECHDC3, EGR1, EGR3, ELL2, EMILIN2, EPB41L3, EREG, ETS2, F11R, FBP1, FCAR, FCER1G, FCGR1A, FCGR2A, FCGR2C, FCGR3B, FCGRT, FCN1, FES, FFAR2, FGD4, FGL2, FGR, FLOT1, FLVCR2, FNIP1, FOLR3, FOS, FOSB, FOSL2, FPR1, FPR2, FXYD6, G0S2, G6PD, GAA, GAB1, GAB2, GABARAPL1, GADD45B, GAS7, GASK1B, GCA, GFOD1, GK, GK3, GLT1D1, GLUL, GNB4, GPR84, GRK3, GRN, GZMB, HAL, HAVCR2, HBEGF, HCAR3, HCK, HIVEP1, HK3, HLX, HMOX1, HNMT, HP, HPSE, HSPA6, ICAM1, IDI1, IER3, IGFBP7, IGSF6, IL13RA1, IL18, IL1B, IL1R2, IL1RAP, IL1RN, IMPA2, IRAG1, IRAK3, ITGAX, ITPRID2, ITPRIP, JDP2, JMJD6, JUN, KCNE3, KCNJ15, KCNJ2, KCTD12, KDM6B, KIAA0513, KIF13A, KIF1B, KLF4, KRT23, KYNU, LAT2, LGALS2, LIF, LILRA1, LILRA2, LILRA3, LILRA5, LILRA6, LILRB1, LILRB2, LILRB3, LIN7A, LMO2, LPAR2, LPCAT2, LRG1, LRMDA, LRRC25, LRRK1, LRRK2, LYN, LYZ, MAFB, MAFF, MANSC1, MAP3K8, MARCKS, MBOAT2, MBOAT7, MCEMP1, MCTP1, MEF2D, MEGF9, METRNL, MGAM, MIDN, MME, MMP25, MMP9, MNDA, MPEG1, MPP1, MPZL1, MS4A14, MS4A4A, MS4A6A, MS4A7, MSRB1, MTARC1, MTMR11, MTMR3, MXD1, NAMPT, NCF2, NECAB2, NFAM1, NFE2, NFIL3, NFKBIA, NFKBID, NFKBIZ, NLRC4, NLRP12, NLRP3, NME8, NOD2, NPL, NR4A2, NR4A3, NRBF2, OLR1, ORM1, OSCAR, OSM, P2RX1, P2RY13, PACSIN2, PADI2, PADI4, PAK1, PANX2, PATL1, PDE4B, PDLIM7, PDZD8, PECAM1, PELI1, PELI2, PFKFB4, PGD, PHACTR1, PHC2, PI3, PILRA, PIM3, PLA2G7, PLAGL1, PLAU, PLAUR, PLBD1, PLEK, PLEKHG2, PLIN3, PLK3, PLOD1, PLPPR2, PLXDC2, PLXNB2, PMAIP1, PPIF, PPP1R15A, PPP1R3B, PRAM1, PRMT2IP, PROK2, PRRG4, PSEN1, PTAFR, PTGS2, PTPN12, PTPRE, PTX3, PYGL, QKI, QPCT, RAB20, RAB31, RAB32, RAB3D, RALB, RASGEF1B, RASGRP4, RASSF4, RBM47, RBP7, RCN3, RELT, REPS2, RIN2, RNASE2, RNF130, RNF144B, RNF175, RNF24, RPH3A, RPL36A, RTN1, RXRA, S100A12, S100A9, S100P, S1PR3, SCPEP1, SEC14L1, SECTM1, SEMA4A, SERPINA1, SERPINB2, SESTD1, SGMS2, SH3TC1, SIGLEC10, SIGLEC5, SIGLEC7, SIPA1L2, SIRPA, SIRPB1, SIRPB2, SIRPD, SKAP2, SKIL, SLC11A1, SLC15A3, SLC16A5, SLC22A15, SLC22A4, SLC24A4, SLC25A37, SLC43A2, SLC49A4, SLC6A6, SLC7A7, SLPI, SNN, SNX18, SOCS3, SORT1, SOS2, SOX4, SPI1, SPIDR, ST3GAL6, ST6GALNAC2, STAB1, STEAP4, STX11, STX3, SULF2, SULT1B1, SYK, TBC1D8, TBXAS1, TCF7L2, TENT5A, TFEC, TGFBI, THBD, THBS1, TIMP2, TLE3, TLN1, TLR2, TLR4, TLR6, TLR8, TM6SF1, TMCC3, TMEM170B, TNF, TNFAIP2, TNFAIP6, TNFRSF10C, TNFSF13, TNNI2, TOMM40L, TP53INP2, TPST1, TREM1, TREML2, TREML4, TRIB1, TTYH3, TULP2, TYROBP, UBR4, VASP, VCAN, VDR, VEGFA, VNN1, VNN2, VSTM1, WDFY3, WLS, ZDHHC18, ZEB2, ZFAND5, ZFP36, ZFYVE16, ZMIZ1, ZNF385A, ZNF467, ZNF697

Column: mmc1.xlsx-Table_S6-Table_S6_96_overlapping_genes_from_WGCNA_and_DEGs
Genes (94): ACSL1, ADM, ALDH2, ANXA3, AQP9, BCL2A1, BCL6, BST1, C5AR1, CCL20, CCL4, CD14, CD163, CD83, CDA, CDKN1A, CLEC4D, CLEC4E, CLEC7A, CMTM2, CPVL, CSF3R, CSTA, CXCL1, CXCL16, CXCL2, DDIT3, DYSF, FCER1G, FCGR2A, FCN1, FOLR3, FOS, FOSB, FPR1, FPR2, GAB2, GABARAPL1, GLT1D1, HCAR3, IER3, IL13RA1, IL1B, IL1R2, IRAK3, JUN, KCNJ2, LGALS2, LILRB2, LRG1, LYZ, MAFB, MAP3K8, MCEMP1, MGAM, MME, MMP9, MPP1, NAMPT, NFIL3, NFKBIA, NLRP3, NR4A2, NR4A3, P2RY13, PELI1, PHACTR1, PILRA, PLAUR, PLBD1, PMAIP1, PPP1R15A, PTX3, PYGL, QPCT, RBP7, RNASE2, S100A12, S100A9, S100P, SERPINA1, SLC11A1, SLC7A7, SLPI, SULF2, THBD, TLR2, TNFAIP6, TP53INP2, TREM1, VCAN, VNN1, VNN2, ZFP36

Column: mmc1.xlsx-Table_S7-Table_S7_30_candidate_feature_genes_from_LASSO_algorithm
Genes (30): ACSL1, ANXA3, C5AR1, CD163, CD83, CDA, CXCL16, DDIT3, FCER1G, FOLR3, FOS, FOSB, GABARAPL1, GLT1D1, IL1R2, IRAK3, KCNJ2, LGALS2, MCEMP1, NFIL3, NFKBIA, NR4A2, P2RY13, PLBD1, S100A12, S100P, SLC11A1, THBD, TP53INP2, VNN1

Column: mmc1.xlsx-Table_S8-Table_S8_60_feature_genes_from_SVM-REF_algorithm
Genes (59): ACSL1, ADM, ANXA3, BCL2A1, BCL6, C5AR1, CCL20, CCL4, CD14, CD163, CD83, CDA, CDKN1A, CLEC4E, CLEC7A, CSF3R, CXCL16, DDIT3, DYSF, FCER1G, FCN1, FOLR3, FOS, FPR1, FPR2, GABARAPL1, GLT1D1, HCAR3, IER3, IL13RA1, IL1B, IL1R2, IRAK3, JUN, KCNJ2, LGALS2, LRG1, LYZ, MCEMP1, MGAM, MPP1, NFIL3, NFKBIA, NLRP3, NR4A2, P2RY13, PLAUR, PLBD1, PMAIP1, PPP1R15A, PTX3, S100A12, S100A9, S100P, SLC7A7, SULF2, THBD, TP53INP2, VNN1
